Paper: PMC2579936
Source: Rummagene, which extracts columns of genes from supplementary tables. Genes are given as human symbols even where the study used another organism, and not in the table's order.

Column: mv-v14-2010.nxml--Gene_name
Caption: that have a role in the development of the anterior segment of the eye (**Table 1**)  Genes associated with Peters anomaly and anterior segment mesenchymal dysgenesisFOXE3CYP1B1PITX2/RIEG1FOXC1PITX3PAX6B3GALTL
Genes (6): FOXC1, B3GLCT, PAX6, CYP1B1, PITX3, FOXE3
